Paper: PMC12596909
Gene lists read by software from the paper's tables and supplementary files (Rummagene). Names were converted to human gene symbols, whatever the organism studied; row order is not kept.

Column: PATH-267-410-s001.xlsx-Table_S2-Table_S2_List_of_the_genes_investigated_by_TWIST_capture_and_NGS
Genes (28): ABCA10 ABCA6 ADGRL2 ARID1A ARID1B ARID4B ARID5B ATM B2M BCAT1 BCL10 BCL11A BCL2 BCL6 BCL7A BRAF BTG1 BTG2 BTK C2CD2 C4B_2 CA8 CARD11 CCND3 CD19 CD274 CD58 CD70

Column: PATH-267-410-s001.xlsx-Table_S2-Unnamed_1
Genes (28): CD79A CD79B CD83 CDC73 CDKN1B CDKN2A CDKN2B CIITA COL12A1 COX10 CREBBP CTDP1 CUX1 CXCR4 CYLD DDX10 DDX3X DDX46 DDX5 DNMT3A DTX1 DUSP2 EBF1 EP300 ERCC5 ETS1 ETV6 EZH2

Column: PATH-267-410-s001.xlsx-Table_S2-Unnamed_2
Genes (27): FAS FBXW7 FNDC3A FOXO1 FOXO3 FXYD6 GNA13 GRB2 H1-2 H1-3 H1-4 H1-5 H2AC11 H2AC17 H2AC6 H2BC12 H2BC21 HNRNPD HNRNPDL HVCN1 IBTK ID3 IFI44 IGLL5 IL10RA ILF3 QTMAN

Column: PATH-267-410-s001.xlsx-Table_S2-Unnamed_3
Genes (26): IRF4 IRF8 ITPKB KLF2 KLHL14 KLHL2 KLHL6 KMT2D KRAS LPP LTB MALT1 MAP2K1 MCL1 MEF2B MIB2 MLLT3 MPEG1 MTOR MYD88 NAV1 NCKIPSD NCOR1 NFATC1 NFKBIA NFKBIE

Column: PATH-267-410-s001.xlsx-Table_S2-Unnamed_4
Genes (24): NLRP8 NRAS OSBPL10 P2RY8 PAPOLG PAX5 PDCD1LG2 PERP PIK3CD PIM1 PIM2 PLCG2 POU2AF1 POU2F2 PPM1D PRDM1 PRDM15 PRKCB PTEN PTPN6 QTRT1 RB1 RCOR1 REL

Column: PATH-267-410-s001.xlsx-Table_S2-Unnamed_5
Genes (28): CDC50A RELB RHOA RRAGC S1PR2 SF3B1 SGK1 SLA SMARCA4 SOCS1 SOX5 SPEN SPIB STAT3 STAT6 SUMO2 SYK TBL1XR1 TCF3 TCF4 TET2 TFEB TFPT TLR2 TMSB4X TNFAIP3 TNFRSF14 TNFSF13B

Column: PATH-267-410-s001.xlsx-Table_S2-Unnamed_6
Genes (19): CCN4 TNFSF14 TOX TP53 TRAF3 TRRAP UBE2A WEE1 XPO1 ZC3H12A ZDHHC18 ZEB2 ZFAND5 ZFHX3 ZFP36L1 ZNF106 ZNF292 ZNF296 ZNF423

Column: PATH-267-410-s001.xlsx-Table_S4-Unnamed_2
Genes (119): ABCA10 ABCA6 ARID1A ARID1B ARID5B ATM B2M BCL2 BCL6 BCL7A BRAF BTG1 BTG2 BTK C2CD2 CARD11 CCND3 CD19 CD58 CD70 CD79A CD79B CDC50A CDC73 CDKN2A CIITA COL12A1 COX10 CREBBP CUX1 CXCR4 DDX3X DTX1 EBF1 EP300 ERCC5 ETS1 ETV6 FAS FBXW7 FNDC3A FOXO1 FOXO3 GNA13 H1-2 H1-3 H1-4 H1-5 H2AC11 H2AC17 H2AC6 H2BC12 H2BC21 HNRNPDL IBTK IGLL5 IL10RA ILF3 IRF8 ITPKB KLHL14 KLHL2 KLHL6 KMT2D KRAS LTB MCL1 MED16 MEF2B MIB2 MLLT3 MPEG1 MTOR MYC NAV1 NCKIPSD NCOR1 NFKBIA NOTCH1 NRAS OSBPL10 PAPOLG PAX5 PIK3CD PIM1 PLCG2 POU2AF1 POU2F2 PRDM1 PRDM15 RB1 RELB S1PR2 SF3B1 SGK1 SLA SMARCA4 SOCS1 SOX5 SPEN STAT3 STAT6 SUMO2 SYK TBL1XR1 TCF3 TLR2 TMSB4X TNFAIP3 TNFRSF14 TOX TP53 TRRAP XPO1 ZEB2 ZFHX3 ZFP36L1 ZNF292 ZNF296
